Paper: PMC6175900
Gene lists read by software from the paper's tables and supplementary files (Rummagene). Names were converted to human gene symbols, whatever the organism studied; row order is not kept.

Column: 41467_2018_6464_MOESM4_ESM.xlsx-HNSC_Subnetwork_for_2_subtypes-P-value_of_differentially_propagated_score; 41467_2018_6464_MOESM4_ESM.xlsx-HNSC_Subnetwork_for_3_subtypes-P-value_of_differentially_propagated_score; 41467_2018_6464_MOESM4_ESM.xlsx-HNSC_Subnetwork_for_5_subtypes-Unnamed_10; 41467_2018_6464_MOESM4_ESM.xlsx-HNSC_Subnetwork_for_6_subtypes-Unnamed_10
Caption: Pathway (ESP) map, covered 258 genes and 263 interactions (Fig. 2 and Supplementary Data **1**)  Supplementary Data 1
Genes (5): CDK8 CNTN1 CRB1 HTT NOTCH1

Column: 41467_2018_6464_MOESM4_ESM.xlsx-HNSC_Subnetwork_for_5_subtypes-P-value_of_differentially_propagated_score
Caption: Pathway (ESP) map, covered 258 genes and 263 interactions (Fig. 2 and Supplementary Data **1**)  Supplementary Data 1
Genes (10): CHD8 CREBBP EEF1A1 FLNA HRAS HSP90AA1 NMT1 RB1 TP53 TRIM27

Column: 41467_2018_6464_MOESM4_ESM.xlsx-HNSC_Subnetwork_for_6_subtypes-P-value_of_differentially_propagated_score
Caption: Pathway (ESP) map, covered 258 genes and 263 interactions (Fig. 2 and Supplementary Data **1**)  Supplementary Data 1
Genes (9): CHD8 CREBBP EEF1A1 FLNA GIGYF2 NMT1 RANBP2 RB1 TP53

Column: 41467_2018_6464_MOESM4_ESM.xlsx-HNSC_Subnetwork_for_6_subtypes-Unnamed_18
Caption: Pathway (ESP) map, covered 258 genes and 263 interactions (Fig. 2 and Supplementary Data **1**)  Supplementary Data 1
Genes (7): ACTN4 CDKN2A CUL4B HSPA8 MCM10 TUBGCP6 WRN

Column: 41467_2018_6464_MOESM4_ESM.xlsx-LUAD_Subnetwork_for_2_subtypes-Subnetwork_Name
Caption: Pathway (ESP) map, covered 258 genes and 263 interactions (Fig. 2 and Supplementary Data **1**)  Supplementary Data 1
Genes (9): BRAF EGFR KEAP1 KRAS MET NF1 NFE2L2 PIK3CA SOS1

Column: 41467_2018_6464_MOESM4_ESM.xlsx-LUAD_Subnetwork_for_3_subtypes-Subnetwork_Name
Caption: Pathway (ESP) map, covered 258 genes and 263 interactions (Fig. 2 and Supplementary Data **1**)  Supplementary Data 1
Genes (6): BRAF DOCK4 EGFR KRAS MET PIK3CA

Column: 41467_2018_6464_MOESM4_ESM.xlsx-LUAD_Subnetwork_for_3_subtypes-of_ME_edges
Caption: Pathway (ESP) map, covered 258 genes and 263 interactions (Fig. 2 and Supplementary Data **1**)  Supplementary Data 1
Genes (6): EGFR KEAP1 KRAS MET NF1 SOS1

Column: 41467_2018_6464_MOESM4_ESM.xlsx-LUAD_Subnetwork_for_4_subtypes-Subnetwork_Name
Caption: Pathway (ESP) map, covered 258 genes and 263 interactions (Fig. 2 and Supplementary Data **1**)  Supplementary Data 1
Genes (13): BCLAF1 BRAF DOCK4 EGFR JAK2 KRAS MAP2K3 MET NRG1 PDGFRB PIK3CA SOS1 TTI1

Column: 41467_2018_6464_MOESM4_ESM.xlsx-LUAD_Subnetwork_for_4_subtypes-Unnamed_10; 41467_2018_6464_MOESM4_ESM.xlsx-LUAD_Subnetwork_for_6_subtypes-P-value_of_differentially_propagated_score
Caption: Pathway (ESP) map, covered 258 genes and 263 interactions (Fig. 2 and Supplementary Data **1**)  Supplementary Data 1
Genes (7): ATM CUL9 CYLC2 MARK1 POLA1 STK11 STK11IP

Column: 41467_2018_6464_MOESM4_ESM.xlsx-LUAD_Subnetwork_for_4_subtypes-Unnamed_12; 41467_2018_6464_MOESM4_ESM.xlsx-LUAD_Subnetwork_for_5_subtypes-Unnamed_9; 41467_2018_6464_MOESM4_ESM.xlsx-LUAD_Subnetwork_for_6_subtypes-of_ME_edges
Caption: Pathway (ESP) map, covered 258 genes and 263 interactions (Fig. 2 and Supplementary Data **1**)  Supplementary Data 1
Genes (9): EGFR KEAP1 KRAS MET NF1 NFE2L2 PIK3CA PTPRF SOS1

Column: 41467_2018_6464_MOESM4_ESM.xlsx-LUAD_Subnetwork_for_5_subtypes-of_ME_edges
Caption: Pathway (ESP) map, covered 258 genes and 263 interactions (Fig. 2 and Supplementary Data **1**)  Supplementary Data 1
Genes (17): BCLAF1 BRAF DOCK4 EGFR ERBB4 JAK2 KRAS LRP2 MAP2K3 MET NF1 NRG1 PDGFRB PIK3CA PRKDC SOS1 TTI1

Column: 41467_2018_6464_MOESM4_ESM.xlsx-LUAD_Subnetwork_for_6_subtypes-Unnamed_9
Caption: Pathway (ESP) map, covered 258 genes and 263 interactions (Fig. 2 and Supplementary Data **1**)  Supplementary Data 1
Genes (14): BCLAF1 BRAF DOCK4 EGFR ERBB4 JAK2 KRAS LRP2 MET NRG1 PDGFRB PIK3CA PRKDC SOS1

Column: 41467_2018_6464_MOESM4_ESM.xlsx-GBM_Subnetwork_for_4_subtypes-Subnetwork_Name
Caption: Pathway (ESP) map, covered 258 genes and 263 interactions (Fig. 2 and Supplementary Data **1**)  Supplementary Data 1
Genes (8): CD44 FRAS1 PPFIBP1 RB1CC1 RPL5 SETD1A TP53 USP42

Column: 41467_2018_6464_MOESM4_ESM.xlsx-GBM_Subnetwork_for_4_subtypes-P-value_of_difference_of_GDSC_drug_response; 41467_2018_6464_MOESM4_ESM.xlsx-GBM_Subnetwork_for_5_subtypes-Subnetwork_Name
Caption: Pathway (ESP) map, covered 258 genes and 263 interactions (Fig. 2 and Supplementary Data **1**)  Supplementary Data 1
Genes (18): ATR EGFR GRB10 ITGB4 MAP2K3 NBEAL2 NELL1 PDGFRB PIK3R2 PTK2B ROS1 SERPINB4 SGIP1 SKIC2 SNX9 SYNJ2 TYK2 UBR4

Column: 41467_2018_6464_MOESM4_ESM.xlsx-GBM_Subnetwork_for_5_subtypes-P-value_of_difference_of_GDSC_drug_response; 41467_2018_6464_MOESM4_ESM.xlsx-GBM_Subnetwork_for_6_subtypes-of_ME_edges
Caption: Pathway (ESP) map, covered 258 genes and 263 interactions (Fig. 2 and Supplementary Data **1**)  Supplementary Data 1
Genes (13): EGFR FN1 IRS4 ITSN1 MAST1 NCAPG PRKCD PTPN3 PTPRB RABGEF1 THADA TJP1 VAMP7

Column: 41467_2018_6464_MOESM4_ESM.xlsx-GBM_Subnetwork_for_6_subtypes-P-value_of_difference_of_GDSC_drug_response
Caption: Pathway (ESP) map, covered 258 genes and 263 interactions (Fig. 2 and Supplementary Data **1**)  Supplementary Data 1
Genes (8): ATR EGFR GRB10 PDGFRB PIK3R2 SGIP1 SYNJ2 UBR4

Column: 41467_2018_6464_MOESM4_ESM.xlsx-GBM_Subnetwork_for_6_subtypes-Unnamed_12
Caption: Pathway (ESP) map, covered 258 genes and 263 interactions (Fig. 2 and Supplementary Data **1**)  Supplementary Data 1
Genes (10): EGFR ITGB4 MAP2K3 PDGFRA PIK3R1 PTEN PTK2B SERPINB4 SNX9 SPTAN1

Column: 41467_2018_6464_MOESM4_ESM.xlsx-BLCA_Subnetwork_for_2_subtypes-Subnetwork_Name
Caption: Pathway (ESP) map, covered 258 genes and 263 interactions (Fig. 2 and Supplementary Data **1**)  Supplementary Data 1
Genes (11): ARID1A CDKN1A CUL1 FGFR3 GBF1 HRAS KDM6A KMT2B KMT2D SPTAN1 TP53

Column: 41467_2018_6464_MOESM4_ESM.xlsx-BLCA_Subnetwork_for_2_subtypes-P-value_of_differentially_propagated_score
Caption: Pathway (ESP) map, covered 258 genes and 263 interactions (Fig. 2 and Supplementary Data **1**)  Supplementary Data 1
Genes (9): ARID1A CDKN1A FGFR3 HRAS KDM6A KPNB1 SPTAN1 SUPT6H TP53

Column: 41467_2018_6464_MOESM4_ESM.xlsx-BLCA_Subnetwork_for_3_subtypes-Subnetwork_Name
Caption: Pathway (ESP) map, covered 258 genes and 263 interactions (Fig. 2 and Supplementary Data **1**)  Supplementary Data 1
Genes (9): ARID1A CDKN1A CUL1 FGFR3 GBF1 HRAS SMC1A SPTAN1 TP53

Column: 41467_2018_6464_MOESM4_ESM.xlsx-BLCA_Subnetwork_for_3_subtypes-P-value_of_differentially_propagated_score
Caption: Pathway (ESP) map, covered 258 genes and 263 interactions (Fig. 2 and Supplementary Data **1**)  Supplementary Data 1
Genes (10): ARID1A ATM CDKN1A FGFR3 HRAS KPNB1 POU4F2 SALL1 SPTAN1 TP53

Column: 41467_2018_6464_MOESM4_ESM.xlsx-BLCA_Subnetwork_for_3_subtypes-Unnamed_9; 41467_2018_6464_MOESM4_ESM.xlsx-BLCA_Subnetwork_for_4_subtypes-Unnamed_15
Caption: Pathway (ESP) map, covered 258 genes and 263 interactions (Fig. 2 and Supplementary Data **1**)  Supplementary Data 1
Genes (5): CACNA1C EIF4G3 HERC2 RYR2 TSC1

Column: 41467_2018_6464_MOESM4_ESM.xlsx-BLCA_Subnetwork_for_4_subtypes-Subnetwork_Name
Caption: Pathway (ESP) map, covered 258 genes and 263 interactions (Fig. 2 and Supplementary Data **1**)  Supplementary Data 1
Genes (13): ARID1A CDKN1A FGFR3 GBF1 HRAS HSPG2 KDM6A KMT2B KMT2D PTPRC SPTAN1 TP53 TTK

Column: 41467_2018_6464_MOESM4_ESM.xlsx-BLCA_Subnetwork_for_4_subtypes-P-value_of_differentially_propagated_score
Caption: Pathway (ESP) map, covered 258 genes and 263 interactions (Fig. 2 and Supplementary Data **1**)  Supplementary Data 1
Genes (14): ATM BUB1 CDKN1A ERBB2 FGFR3 HIPK2 HRAS KDM6A KLF5 KPNB1 POU4F2 SALL1 SPTAN1 TP53

Column: 41467_2018_6464_MOESM4_ESM.xlsx-BLCA_Subnetwork_for_4_subtypes-Unnamed_9
Caption: Pathway (ESP) map, covered 258 genes and 263 interactions (Fig. 2 and Supplementary Data **1**)  Supplementary Data 1
Genes (7): ARID1A CDKN1A KAT8 KDM6A KMT2B KMT2D TP53

Column: 41467_2018_6464_MOESM4_ESM.xlsx-BLCA_Subnetwork_for_4_subtypes-Unnamed_10
Caption: Pathway (ESP) map, covered 258 genes and 263 interactions (Fig. 2 and Supplementary Data **1**)  Supplementary Data 1
Genes (5): CDKN1A KDM6A SUPT6H TP53 UBR5

Column: 41467_2018_6464_MOESM4_ESM.xlsx-BLCA_Subnetwork_for_5_subtypes-Unnamed_21
Caption: Pathway (ESP) map, covered 258 genes and 263 interactions (Fig. 2 and Supplementary Data **1**)  Supplementary Data 1
Genes (11): CDKN1A FGFR3 GBF1 HRAS KDM6A KMT2B KMT2D PTPRC SPTAN1 TP53 TTK

Column: 41467_2018_6464_MOESM4_ESM.xlsx-BLCA_Subnetwork_for_5_subtypes-Unnamed_22
Caption: Pathway (ESP) map, covered 258 genes and 263 interactions (Fig. 2 and Supplementary Data **1**)  Supplementary Data 1
Genes (11): ATM CDKN1A ERBB2 FGFR3 HRAS KDM6A KLF5 KPNB1 POU4F2 SPTAN1 TP53

Column: 41467_2018_6464_MOESM4_ESM.xlsx-BLCA_Subnetwork_for_6_subtypes-Unnamed_18
Caption: Pathway (ESP) map, covered 258 genes and 263 interactions (Fig. 2 and Supplementary Data **1**)  Supplementary Data 1
Genes (6): CDKN1A FGFR3 HRAS PTPRC SPTAN1 TP53

Column: 41467_2018_6464_MOESM4_ESM.xlsx-BLCA_Subnetwork_for_6_subtypes-Unnamed_19
Caption: Pathway (ESP) map, covered 258 genes and 263 interactions (Fig. 2 and Supplementary Data **1**)  Supplementary Data 1
Genes (7): ATM CDKN1A ERBB2 FGFR3 HRAS KLF5 KPNB1

Column: 41467_2018_6464_MOESM4_ESM.xlsx-BLCA_Subnetwork_for_6_subtypes-Unnamed_36
Caption: Pathway (ESP) map, covered 258 genes and 263 interactions (Fig. 2 and Supplementary Data **1**)  Supplementary Data 1
Genes (5): ARID1A CUL1 GTF3C4 TP53 TTK

Column: 41467_2018_6464_MOESM4_ESM.xlsx-LIHC_Subnetwork_for_3_subtypes-Subnetwork_Name
Caption: Pathway (ESP) map, covered 258 genes and 263 interactions (Fig. 2 and Supplementary Data **1**)  Supplementary Data 1
Genes (6): ARHGEF17 ARID1A ARID1B AXIN1 PRDM2 TP53

Column: 41467_2018_6464_MOESM4_ESM.xlsx-LIHC_Subnetwork_for_3_subtypes-P-value_of_differentially_propagated_score
Caption: Pathway (ESP) map, covered 258 genes and 263 interactions (Fig. 2 and Supplementary Data **1**)  Supplementary Data 1
Genes (7): ARID1B BRCA2 CUL9 HECW2 HTT SMARCA4 TP53

Column: 41467_2018_6464_MOESM4_ESM.xlsx-LIHC_Subnetwork_for_4_subtypes-P-value_of_differentially_propagated_score; 41467_2018_6464_MOESM4_ESM.xlsx-LIHC_Subnetwork_for_6_subtypes-Unnamed_28
Caption: Pathway (ESP) map, covered 258 genes and 263 interactions (Fig. 2 and Supplementary Data **1**)  Supplementary Data 1
Genes (5): ARID1B BRCA2 HECW2 HTT TP53

Column: 41467_2018_6464_MOESM4_ESM.xlsx-LIHC_Subnetwork_for_4_subtypes-Unnamed_9; 41467_2018_6464_MOESM4_ESM.xlsx-LIHC_Subnetwork_for_6_subtypes-P-value_of_difference_of_GDSC_drug_response
Caption: Pathway (ESP) map, covered 258 genes and 263 interactions (Fig. 2 and Supplementary Data **1**)  Supplementary Data 1
Genes (7): APC CTNNB1 HNF1A PIK3CA PTEN TTN UBR5

Column: 41467_2018_6464_MOESM4_ESM.xlsx-LIHC_Subnetwork_for_4_subtypes-Unnamed_12
Caption: Pathway (ESP) map, covered 258 genes and 263 interactions (Fig. 2 and Supplementary Data **1**)  Supplementary Data 1
Genes (27): AKAP12 ARHGEF17 ARID1A AXIN1 CTNNB1 ERBB3 ESR1 FLT1 G3BP2 GEMIN5 GLE1 GMPS GRIP1 GTF3C3 HNF1A IQGAP1 KAT6A NCOA1 NCOR1 NR0B2 PAN2 RAPGEF2 SMARCA4 TCF7L1 THRAP3 TP53 ZIC3

Column: 41467_2018_6464_MOESM4_ESM.xlsx-LIHC_Subnetwork_for_5_subtypes-Subnetwork_Name
Caption: Pathway (ESP) map, covered 258 genes and 263 interactions (Fig. 2 and Supplementary Data **1**)  Supplementary Data 1
Genes (19): ARID1A AXIN1 BOC CTNNB1 ERBB3 ESR1 FLT1 G3BP2 GEMIN5 GLE1 GMPS GTF3C3 HNF1A KAT6A PRDM2 RAPGEF2 SMARCA4 THRAP3 TP53

Column: 41467_2018_6464_MOESM4_ESM.xlsx-LIHC_Subnetwork_for_6_subtypes-Unnamed_9
Caption: Pathway (ESP) map, covered 258 genes and 263 interactions (Fig. 2 and Supplementary Data **1**)  Supplementary Data 1
Genes (7): CTNNB1 ESR1 FLT1 HNF1A POLE RAPGEF2 SMARCA4

Column: 41467_2018_6464_MOESM4_ESM.xlsx-LIHC_Subnetwork_for_6_subtypes-Unnamed_21
Caption: Pathway (ESP) map, covered 258 genes and 263 interactions (Fig. 2 and Supplementary Data **1**)  Supplementary Data 1
Genes (5): ARHGEF17 IQGAP1 NCOA1 TP53 ZIC3

Column: 41467_2018_6464_MOESM5_ESM.xlsx-Sheet1-source
Caption: For example, this procedure stratified 4**3**  Supplementary Data 2
Genes (5): LRP2 MAP2K3 PDGFRB TP53 USP42

Column: 41467_2018_6464_MOESM5_ESM.xlsx-Sheet1-target
Caption: For example, this procedure stratified 4**3**  Supplementary Data 2
Genes (9): ARID1A ATM CD44 CUL9 EGFR HRAS KMT2A MTA2 TP53
